Paper: PMC10573411
Source: Rummagene, which extracts columns of genes from supplementary tables. Genes are given as human symbols even where the study used another organism, and not in the table's order.

Column: materials-16-06408.nxml--Case_No; materials-16-06408.nxml--Experimental_Test
Caption: ensure more precise results. The obtained results were analyzed using the Taguchi method, and **Table 7**  Analysis of part height at the moment of material failureH1C1C2C3C4C5C6C7C8C9
Genes (7): C2, C3, C4A, C5, C6, C7, C9
